Paper: PMC11063544
Gene lists read by software from the paper's tables and supplementary files (Rummagene). Names were converted to human gene symbols, whatever the organism studied; row order is not kept.

Column: izad238.nxml-Table_2-Specificity
Genes (7): CD226, CD4, TIGIT, CCR4, CXCR3, ENTPD1, CCR6
